Paper: PMC7051954
Source: Rummagene, which extracts columns of genes from supplementary tables. Genes are given as human symbols even where the study used another organism, and not in the table's order.

Column: 41416_2019_641_MOESM1_ESM.docx-0-Gene
Caption: G (PanReact AppliChem) according to the manufacturer’s instructions. Synthesis of cDNA was obtained from **1**  Supplemental Material
Genes (28): MT-CO3, VIM, CYC1, MT-ND1, SOD2, COX5A, MT-ATP6, UQCRC1, COX4I1, FH, PINK1, MT-ND4, MT-CYB, GCLC, MT-CO1, MT-CO2, CS, IDH2, MAP1LC3B, ATG4B, MDH2, NDUFV1, MT-ATP8, NDUFB6, MT-ND6, IDH3B, ACO2, CDH1
